Paper: PMC6700102
Source: Rummagene, which extracts columns of genes from supplementary tables. Genes are given as human symbols even where the study used another organism, and not in the table's order.

Column: 41419_2019_Article_1840.nxml--Gene
Caption: GLI1SMOGLI2ATG5ATG7
Genes (5): SMO, ATG7, GLI2, GLI1, ATG5
